Paper: PMC3914475
Gene lists read by software from the paper's tables and supplementary files (Rummagene). Names were converted to human gene symbols, whatever the organism studied; row order is not kept.

Column: supp_awt343_brain-2013-01141-File011.doc-0-Gene
Caption: Supplementary Data
Genes (5): PPARGC1A, TFAM, TP53, PPARGC1B, PARL
